Paper: PMC4269324
Source: Rummagene, which extracts columns of genes from supplementary tables. Genes are given as human symbols even where the study used another organism, and not in the table's order.

Column: v1.xml-Table_1-Antibody_marker
Genes (7): CD14 CD19 CD38 CD4 FCGR3B IL3RA PTPRC
